Paper: PMC5542184
Source: Rummagene, which extracts columns of genes from supplementary tables. Genes are given as human symbols even where the study used another organism, and not in the table's order.

Column: oncotarget-08-45259-s007.doc-0-Gene_or_locus
Caption: CKD were not previously identified as genetic determinants of renal function-related traits or CKD (**Supplementary Table 7**)
Genes (34): IGSF9B, PLCB2, L1TD1, MUC17, PTCHD3, GGCT, CAT, CCDC186, HDAC10, COL6A3, CSMD2, TMOD4, RNF123, CFAP298, TNC, CXCL8, COL6A5, ACAD11, PRAMEF12, SASH1, EIF2AK4, SCN10A, MARCHF1, RFTN1, PTCH2, VPS33B, KRR1, MOB3C, SP7, ADGRL3, IQSEC3, VARS1, ALG12, ZNF77

Column: oncotarget-08-45259.nxml--Gene
Caption: We examined the relation of genotypes for 41,35**2**  The seven SNPs significantly (P < 1.21 × 10−6) associated with the serum concentration of creatinine in the EWASCATEIF2AK4SP7CSMD2SASH1RNF123ALG12
Genes (7): CAT, ALG12, RNF123, CSMD2, SASH1, EIF2AK4, SP7
